Paper: PMC4595791
Source: Rummagene, which extracts columns of genes from supplementary tables. Genes are given as human symbols even where the study used another organism, and not in the table's order.

Column: fnins-09-00361.nxml--Gene_name
Caption: Reference receptor accessionsDRD1ADRD1BDRD2DRD3DRD4DRD1DRD5DRD1A/BD1-LikeDop1 (D1-like)
Genes (5): DRD1 DRD2 DRD3 DRD4 DRD5
